Paper: PMC13754595
Source: Rummagene, which extracts columns of genes from supplementary tables. Genes are given as human symbols even where the study used another organism, and not in the table's order.

Column: 41588_2026_2798_MOESM4_ESM.xlsx-Supplementary_Table_8-Unnamed_1
Genes (95): ETS2, MMEL1, GSDMB, DDAH2, RPS26, HLA-DPB1, PSTPIP1, BLK, SLC2A4RG, HLA-DQB2, HLA-DMA, TAP1, CTLA4, TXNDC11, FCGR2B, BRD7, REL, CD40, CLIC1, RNF5, SANBR, MICB, FADS1, SYNGR1, IER3, TAPBP, HLA-DQB1, TUFM, ZBTB22, PRKCB, VARS2, FADS2, RBM6, CCR6, FLOT1, FCRL3, STMN3, CARD9, ORMDL3, HLA-DPA1, HSD17B8, CUTA, DDX6, ZFP90, SKIC2, LST1, GSDMA, IL12RB2, HLA-DOB, C6orf136, HLA-DRA, MDC1, PADI4, HLA-DQA1, FCGR2A, HLA-DRB1, IRF5, IFNGR2, HLA-C, MICA, TMEM50B, PTPN22, SULT1A1, HLA-B, HLA-F, HLA-DOA, SCAMP3, B3GALT4, RPL3, ADCY7, DAXX, HSPA1B, LAMB1, HLA-DRB5, NCR3, RPS18, SGF29, UQCC2, C2, RNASET2, IL6ST, HLA-DQA2, GPX1, IL18R1, SLC22A5, ZFP57, HLA-G, ERAP2, FAM167A, AIF1, ANKRD55, HLA-A, RPS10, UBE2L3, DDX39B

Column: 41588_2026_2798_MOESM4_ESM.xlsx-Supplementary_Table_12-Unnamed_1
Genes (127): RAC1, BCL2A1, TSPAN32, DSP, HSPBAP1, RPL12, PRMT2, CYB5A, METTL8, KLRC4, CCZ1B, KIAA0040, CYTL1, S100B, NMRK1, ERAP2, EIF3G, DNAJC15, MZT2A, EIF5A, FXYD7, ITGB2, RPL8, SLC25A29, ACYP2, MYO7B, NUCB2, RPS10, GCHFR, HOXB2, PPIL3, WDSUB1, FXYD5, TMC4, XRRA1, SIRAL2, FAM177B, DDX5, DIP2A, CNTNAP2, TOMM7, SYNGR1, KIR3DL1, LCN8, MC1R, LIAT1, ZC2HC1A, SMDT1, GRIK4, KLRG1, DDX11, GCC2, TCF25, TLK1, SH3YL1, COMMD5, CHI3L2, SAR1A, AHI1, TIMM10, PNRC2, METTL18, BOK, CD96, DCLK2, TSGA10, FCRL5, FAM184B, AAGAB, MGST3, LYAR, RPS26, PILRB, ELP5, SNRNP25, MYOM2, ARHGAP24, TSTD1, LY86, BIN1, BTN3A2, PLTP, ZFP57, TMEM156, EAF2, MT2A, ORMDL3, ARL14EP, NUDT14, USP53, AK5, NME4, CTSW, TUFM, GNLY, NMI, IFITM2, ULK4, CPNE1, YBEY, UBE2J1, CSTB, LDHC, GSTM4, IVNS1ABP, THEMIS2, PKHD1L1, NUDT2, PPDPF, PLXDC1, GPR155, MYBL2, SPATA20, EVI2A, PPA1, NT5E, NBPF1, CENPK, ZDHHC19, ZP3, CD3E, OR2B6, C11orf24, ZNF85, FES, NT5C3B, SULF2

Column: 41588_2026_2798_MOESM4_ESM.xlsx-Supplementary_Table_13-Unnamed_1
Genes (518): GH2, DUS3L, SLC5A1, CCDC116, MYH11, SFRP5, TPR, NMUR1, NECTIN4, KYAT3, UCP1, DAZAP1, STAB1, ARHGEF10, PARD6G, MEI1, COG4, ZSCAN1, PDZD8, ARHGEF35, ANKDD1B, PSMD5, TP53I3, TAMM41, PGBDF, RNF168, ETHE1, C5orf24, GPRC5C, DGCR6, CRB2, DPPA2, KNCN, MYBPC3, NAAA, LGSN, MYH7B, PDHB, EXOC3L2, MIDEAS, GSTM5, UGT2A3, SLC16A4, SMIM19, YBEY, TSPYL5, DDO, MIMS1, AKAP10, NAA40, PSME2, CCDC122, WDSUB1, HAL, PHF5A, IL1B, B2M, AMH, BCL7C, MMP3, GLRX2, DRD5, GIPC1, BLID, PJVK, BRK1, ACYP2, CHI3L1, PDK2, ZPBP, MRI1, RNF24, FKBP6, FAM184B, EIF2S3B, RGPD2, RNASE6, ADA2, GATC, UBE3B, MRPL39, NME7, SLC25A51, CNGA1, CYP17A1, RNF183, HEMK1, LRRC37A, PIGP, ZNF286A, CRHR1, INAFM1, LDHC, ANKRD10, ZP3, CRYGA, BBOX1, GPR26, SLX9, ACCS, MIX23, GPR6, NMRK1, SIGLEC10, UPK3BL1, SPDEF, PTPN4, ZNF516, TRIM23, OSGEP, TRIM31, DSG1, PACC1, TAGLN, TMEM235, ATP5ME, MRPL43, UBE2C, ACAA2, TSPAN15, CCDC163, SLC28A2, TLK1, PYGB, CCDC157, RBM23, MGST3, ZNF587, CCZ1, ITIH1, SRR, ECRG4, LIAT1, RTL10, PTGIR, SLC22A7, LDLRAD2, PEX7, ZFPM1, KLHDC4, VPS39, GBP3, MAB21L3, KEL, TLR6, MPHOSPH9, GEMIN7, PTGDS, RAD54L2, ARHGEF15, USH1C, PCDHAC1, POLR2J, LARP7, EYA3, H4C2, VAMP4, C2orf15, ELP5, ZNF593, RAD51C, HMBOX1, IL19, TRAPPC4, SLC49A3, KCNK13, TMEM80, RGS14, PDS5B, ZNF552, TMEM230, CNR2, XPNPEP3, NTAQ1, BCAT2, PCDHA10, TRIML2, TUBGCP4, RNF222, UNC93A, CLEC18A, KRT5, SH2D6, PAAF1, UPK3B, SMDT1, GAL3ST2, PTN, AMN, FRRS1, RPS10, DAZAP2, VIL1, FAM169A, GALR3, NUDT2, ZNF211, GSTT1, PSMC3IP, NDUFA10, LRRC34, ATF1, C17orf107, YEATS4, SNX16, TXK, PNRC2, H2BC14, ARL17B, TWIST2, CCIN, LASP1NB, KCNA6, HBS1L, C1orf50, RWDD2B, KNOP1, UBXN6, EXOSC3, C11orf24, HBG1, ATG10, SNRNP25, SRA1, TPPP2, NAPRT, TSPAN2, H6PD, NMRAL1, G3BP2, TRPC1, CACNG1, TMPPE, KCNJ10, CST9, TRIM13, ZNF506, TSTD1, CAPN9, LCT, NEK8, HTR3E, DDX42, ITGAL, DNAJC15, EIF5A, CDKAL1, MED29, DHRS4, COA7, DSG2, SPARCL1, POMZP3, TRAPPC2L, CAMKK2, TGM4, COL24A1, PSG1, SRP14, CDK10, GRK7, GNAT1, GNPTG, C11orf86, RCSD1, SFTPA2, TIMP4, CTSF, SPATS1, SPEM2, PVALB, MGMT, XRRA1, CPZ, UBR7, ZNF831, FRA10AC1, TM2D2, SULF2, GATA4, LAMB4, STMP1, ADRB1, LINS1, KCNE3, PRDM14, ADGRE2, ITGB2, PLG, TTC6, FEZ2, IGFBP5, TNFSF9, C2CD4D, ZC2HC1A, CRISP3, ACSM6, H3C11, IFIT1, PPCS, OSBPL10, SLC2A4, ZNF419, GARIN4, ZNF525, SURF1, LGALS2, LRRC23, IL6, SPAG16, ADARB2, EFHB, IL23R, ANAPC13, IGFBPL1, CYS1, CYB5A, LAMB1, RNASEL, SIRAL2, EXOC3, CASP4, PRODH, CRYGB, H3C2, ANXA13, ZC2HC1B, DBNL, SLC25A24, SOHLH2, ZNF155, IGSF9, SRCIN1, ZNF676, PLAAT2, SPSB2, DNASE1L3, NDUFS5, TRPT1, HIRIP3, TTC12, TNFRSF12A, VCL, LRRIQ3, RNF31, PRAC2, PSTPIP2, OVGP1, CNOT6L, PRR15L, SCIMP, PWWP2A, CLEC4C, CLEC4D, SPATA31J1, ANKRD35, GPATCH2L, IGSF10, SIK1, ZNF544, PCDHA9, UBA6, STX19, GSTA2, KCTD4, HSD17B12, BCL6B, DNAJC16, CCZ1B, NEK3, BCR, CNOT11, TMEM38B, SNAP29, TIMM10, LRRC69, HCN1, DTD2, TTC32, DDTL, DHH, RPL36AL, RIBC2, D2HGDH, NSA2, ZNF560, TSEN15, MAPK14, NLRC4, REEP3, ZNHIT3, CA2, NAPB, CCT8, MKRN2, PRPH2, ABHD12, PCLAF, SPX, ZNF736, THNSL2, RPL19, PCDHA2, RBIS, BTBD9, DECR2, SOWAHA, IFITM3, SPP1, DNAJA1, CENPF, SRSF10, CCN4, NOTCH2NLA, ZNF141, IFI27L1, LCA5L, METTL27, VAMP1, PPIL3, GPR171, TSSK3, TAC4, RCC1L, GLTP, PYROXD2, TOP6BL, GSTM4, MYO15A, CRYBB2, SLC26A8, FAF1, PRM3, P4HA3, KRT86, FOXA3, FBXO15, CXCL13, ANXA9, NUB1, RPS26, WDR18, TLX1, WFDC3, CHRFAM7A, SLC47A2, OXCT2, LYZL4, ZNF443, NQO2, CSNK2A2, AQP8, DSC1, FAHD1, ZNF557, COX11, ZSWIM7, FIBP, WDR4, POTEF, CPNE1, FUT2, ATP13A5, SETD9, OCM, LDAH, EBI3, DPEP1, ATP6V0A4, QDPR, NBPF3, PILRB, SLC25A27, CXCR2, ADAMTSL5, SAR1A, ENOSF1, GATM, DDX11, SLC25A1, RD3L, UBE2Q2, MTHFS, HPS1, LBP, NNT, PLTP, RNF212B, MS4A4A, ZNF26, ABHD10, SPATA20, C15orf40, CLEC18C, CHCHD6, ADRB3, KLHDC10, ZNF584, ZNF709, MOS, NPIPA3, ESR2, SPATC1L, ITPA, CARD11, NUDT14, GLIPR1L2, ABCC11, FAM227A, GPR55, MAPK3, PHYH, NDUFAF6, MRPL21, STYXL1, TMEM9, NOMO1, PCDHGB4
